Paper: PMC6246691
Gene lists read by software from the paper's tables and supplementary files (Rummagene). Names were converted to human gene symbols, whatever the organism studied; row order is not kept.

Column: fphys-09-01600.nxml--Gene
Caption: With VD3 exposure during the first **2**  Gene expression in cultured macaque folliclesPreantral follicleAMHR2bFSHRBMP15GDF9Antral follicleAMHR2LHCGRCYP17A1CYP19A1
Genes (7): BMP15, GDF9, CYP19A1, LHCGR, CYP17A1, AMHR2, FSHR
